Source: Rummagene, which extracts columns of genes from supplementary tables. Genes are given as human symbols even where the study used another organism, and not in the table's order.

Genes (87): APEX2 AR ARF3 ATF1 ATF7 BARHL2 BATF3 CEBPZ CNOT6 CREB1 CREB3 CREM CST6 DHX36 E2F3 EIF5A2 ESR1 ESRRA ESRRG FIP1L1 FOXA1 FOXG1 FOXM1 FOXP1 GATA1 GATA2 GATA3 GATA4 GATA5 GATA6 H2BC21 HAT1 HNF1A HNF1B HNF4A HNRNPA0 HOXA10 HOXA13 HOXB13 HOXC10 HOXC11 HOXC12 HOXC13 HOXD11 HOXD12 HOXD13 HSFY1 IRX2 IRX5 JDP2 KLF4 MEIS2 MEIS3 NANOG NFAT5 NFATC3 NFIA NFIB NFYC NR2E1 NR3C1 NR3C2 OLIG3 PAX5 RARA RARG RORA RUNX2 RUNX3 SMAD4 SOX10 SOX15 SOX18 SOX2 SOX7 SOX8 SOX9 SPI1 SPIC STAT1 STAT3 TP63 UBE2V1 ZFHX3 ZNF146 ZNF75A ZNF8
Column: Table_7.XLSX-motif_break_20210515-geneSymbol
Caption: cancer-associated GWAS SNPs was predicted using a p-value cutoff of 1e-04 and presented in **Supplementary Table 7**  Click here for additional data file

Genes (103): ABCC4 ACP3 ALOX15B AMD1 ANO7 APELA ARG2 BMP5 BMPR1B CACNG4 CDH26 CFC1 CHRM1 CHRNA2 CLEC3A COL9A1 CPA6 CPAMD8 CPLX3 CPNE4 CREB3L4 CUX2 CWH43 CXCL10 DHRS2 EPHA3 EVX1 EVX2 FOLH1 FOXA1 GABRG3 GLB1L3 GLIS1 GPRC6A H3C14 HHIPL2 HOXA13 HOXB13 HOXD13 KAZALD1 KLK2 KLK3 KLK4 LMAN1L MESP1 MKX MSMB MYH3 NCAPD3 NEFH NKX3-1 NPY OPRK1 OR51E1 OR51E2 P2RX2 PABPC1L2A PABPC1L2B PAGE4 PAK1IP1 PDE11A PLA2G4D PMEPA1 POTEE POTEG POTEH POTEI POTEJ POTEM PRAC1 PRAC2 PRDM8 PRIM2 RAB3B RDH11 RFPL2 RLN1 RPS4Y2 SERPINB11 SLC14A1 SLC30A4 SLC45A3 SLITRK6 SNX31 SOX14 SP8 SPDEF SRD5A2 STEAP1 STEAP2 SYT7 TBX4 TGM4 TMEFF2 TMPRSS2 TMSB15A TRPM8 TTC6 UNC5D UPK1A VSTM2A ZNF613 ZNF761
Column: Table_3.XLSX-log2_TPM_0_01-gene
Caption: these genes (TPM > 1 in our RNA-seq data) and defined 103 prostate-specific genes (**Supplementary Table 3**)  Click here for additional data file

Paper: PMC8427514
